Source: Rummagene, which extracts columns of genes from supplementary tables. Genes are given as human symbols even where the study used another organism, and not in the table's order.

Genes (7): IL10 IL13 IL17A IL2 IL4 IL5 IL6
Column: pntd.0002846.s004.docx-0-1
Caption: factor analyses were conducted for baseline (Table S1) and 6 weeks post-treatment cytokine responses (**Table S2**)  Factor analysis of GST-specific cytokine responses 6 weeks post-treatment. aFactor loadings for each PC (columns) are indicated for individual cytokines (arranged in rows according to the cellular immune phenotype with which they are most commonly associated). Cytokines with factor loadings ≥0.5 or ≤−0.5 were considered to significantly contribute to the PC (underlined). *bGST-specific cytokines produced by <30% of participants were not included in the factor analysis.(DOCX)  Click here for additional data file

Paper: PMC4014416
